Gene lists read by software from the paper's tables and supplementary files (Rummagene). Names were converted to human gene symbols, whatever the organism studied; row order is not kept.

Genes (9): APOE DISC1 SCN1A PSEN1 PSEN2 APP CHD8 HTT FMR1
Column: cia-13-221.nxml--CRISPR_Cas9_gene_targets
Caption: including Alzheimer’s, Parkinson’s, schizophrenia, and autism as a mapping way affected by disease-causing mutations (**Table 1**)  Neurodegenerative diseases, genes, mutations, and CRISPR/Cas9 editing abilityPSEN1PSEN2APPAPOEParkin, DJ-1, and PINK1HTTDISC1SCN1ACHD8FMR116p11.2 and 15p13.3 copy number variants

Paper: PMC5808714
